Gene lists read by software from the paper's tables and supplementary files (Rummagene). Names were converted to human gene symbols, whatever the organism studied; row order is not kept.

Genes (12): CDC6, CSF3, KRT12, KRT20, KRT24, KRT25, KRT33A, KRT33B, KRT40, PSMD3, RARA, TOP2A
Column: 12711_2017_359_MOESM1_ESM.xlsx-Table_S5-Unnamed_6

Genes (18): CCR7, CDC6, IGFBP4, KRT10, KRT12, KRT20, KRT222, KRT23, KRT24, KRT25, KRT26, KRT27, KRT28, RARA, SMARCE1, TNS4, TOP2A, WIPF2
Column: 12711_2017_359_MOESM1_ESM.xlsx-Table_S6-Unnamed_9

Genes (21): KRT12, KRT20, KRT222, KRT23, KRT24, KRT25, KRT26, KRT27, KRT28, KRT33A, KRT33B, KRT39, KRT40, KRTAP16-1, KRTAP2-1, KRTAP2-2, KRTAP2-3, KRTAP2-4, KRTAP3-1, KRTAP4-1, KRTAP9-1
Column: 12711_2017_359_MOESM1_ESM.xlsx-Table_S9-Unnamed_6

Paper: PMC5686958
